Gene lists read by software from the paper's tables and supplementary files (Rummagene). Names were converted to human gene symbols, whatever the organism studied; row order is not kept.

Genes (23): ARID5B, BMPR1A, CCND1, FGF19, FGF3, FGF4, FGFR2, GATA3, HRAS, IGF2, LMO1, MEN1, MYOD1, PAK1, PTEN, RET, RPS6KA4, RPS6KB2, SDHAF2, SUFU, TCF7L2, TET1, WT1
Column: CJP2-2-09-s002.xlsx-Genes-Supplementary_material_1-_MSK-IMPACT-covered_genes_with_canonical_exonic_coordinates
Caption: Supplementary material 2  Click here for additional data file

Genes (22): ARID2, ATM, BIRC3, CBL, CCND2, CDKN1B, CHEK1, EED, ERBB3, ETV6, GLI1, H3-5, KDM5A, KMT2A, KRAS, MRE11, PGR, PIK3C2G, RAD52, SDHD, SMARCD1, YAP1
Column: CJP2-2-09-s002.xlsx-Genes-Unnamed_1
Caption: Supplementary material 2  Click here for additional data file

Genes (23): BRCA2, CDK4, CDK8, DIS3, ERCC5, FLT1, FLT3, FOXA1, FOXO1, HNF1A, IGF1, IRS2, LATS2, MAX, MDM2, NFKBIA, NKX2-1, POLE, PTPN11, RAB35, RB1, SH2B3, TBX3
Column: CJP2-2-09-s002.xlsx-Genes-Unnamed_2
Caption: Supplementary material 2  Click here for additional data file

Genes (23): AKT1, AXIN1, B2M, BLM, CD276, CREBBP, DICER1, GREM1, GRIN2A, IDH2, IGF1R, MAP2K1, MAPK3, MGA, NTRK3, PALB2, RAD51, RAD51B, SMAD3, SOCS1, TRAF7, TSC2, TSHR
Column: CJP2-2-09-s002.xlsx-Genes-Unnamed_3
Caption: Supplementary material 2  Click here for additional data file

Genes (23): ALOX12B, ANKRD11, AURKB, CBFB, CDH1, CDK12, CTCF, ERBB2, ERCC4, FANCA, FLCN, GPS2, MAP2K4, NCOR1, NF1, NUP93, PLCG2, RAD51D, RARA, STAT5B, SUZ12, TP53, ZFHX3
Column: CJP2-2-09-s002.xlsx-Genes-Unnamed_4
Caption: Supplementary material 2  Click here for additional data file

Genes (23): AXIN2, BRCA1, BRIP1, CD79B, H3-3B, HOXB13, MALT1, MAP3K14, PIK3C3, PMAIP1, PPM1D, PRKAR1A, RAD51C, RNF43, RPTOR, SMAD2, SMAD4, SOX9, SPOP, SRSF2, STAT3, STAT5A, YES1
Column: CJP2-2-09-s002.xlsx-Genes-Unnamed_5
Caption: Supplementary material 2  Click here for additional data file

Genes (23): AKT2, AXL, BCL2, BRD4, CALR, CCNE1, CD79A, CEBPA, DNAJB1, DNMT1, DOT1L, GNA11, INSR, JAK3, KEAP1, MAP2K2, MEF2B, NOTCH3, PIK3R2, PTPRS, SMARCA4, STK11, TCF3
Column: CJP2-2-09-s002.xlsx-Genes-Unnamed_6
Caption: Supplementary material 2  Click here for additional data file

Genes (23): BBC3, BCL10, CDKN2C, CIC, CSF3R, ERCC2, FUBP1, JAK1, JUN, MPL, MUTYH, MYCL, NEGR1, NOTCH2, NRAS, PIK3R3, POLD1, PPP2R1A, RAD54L, STK40, TENT5C, TNFRSF14, VTCN1
Column: CJP2-2-09-s002.xlsx-Genes-Unnamed_7
Caption: Supplementary material 2  Click here for additional data file

Genes (23): ARID1A, CDC73, COP1, DDR2, ERRFI1, FH, H3-3A, H3-4, H3C13, H3C14, ID3, IKBKE, IL10, MCL1, MDM4, MTOR, NTRK1, PARP1, PIK3CD, RIT1, SDHB, SDHC, SPEN
Column: CJP2-2-09-s002.xlsx-Genes-Unnamed_8
Caption: Supplementary material 2  Click here for additional data file

Genes (23): AKT3, ASXL1, AURKA, BCL2L1, CHEK2, CRKL, DNMT3B, EP300, ERG, GNAS, ICOSLG, MAPK1, NCOA3, NF2, PAK5, PTPRT, RUNX1, SMARCB1, SRC, TMPRSS2, TOP1, U2AF1, XPO1
Column: CJP2-2-09-s002.xlsx-Genes-Unnamed_9
Caption: Supplementary material 2  Click here for additional data file

Genes (23): ACVR1, ALK, ASXL2, BARD1, BCL2L11, CASP8, CENPA, CTLA4, CXCR4, DNMT3A, EPCAM, ERBB4, ERCC3, IDH1, INPP4A, MSH2, MSH6, MYCN, NFE2L2, PMS1, REL, SF3B1, TMEM127
Column: CJP2-2-09-s002.xlsx-Genes-Unnamed_10
Caption: Supplementary material 2  Click here for additional data file

Genes (23): BAP1, CTNNB1, CUL3, EPHA3, FOXP1, GATA2, GSK3B, INHA, IRS1, MITF, MLH1, MST1, MST1R, MYD88, PBRM1, PDCD1, RAF1, RHOA, RYBP, SETD2, SHQ1, TGFBR2, VHL
Column: CJP2-2-09-s002.xlsx-Genes-Unnamed_11
Caption: Supplementary material 2  Click here for additional data file

Genes (23): ABRAXAS1, ATR, BCL6, DCUN1D1, EIF4A2, EIF4E, EPHA5, EPHB1, FAT1, FBXW7, FGFR3, FOXL2, INPP4B, KDR, KIT, MAP3K13, PDGFRA, PHOX2B, PIK3CA, PIK3CB, SOX2, TET2, TP63
Column: CJP2-2-09-s002.xlsx-Genes-Unnamed_12
Caption: Supplementary material 2  Click here for additional data file

Genes (23): APC, CCND3, CDKN1A, CSF1R, DAXX, FGFR4, FLT4, IL7R, MAP3K1, MDC1, NOTCH4, NPM1, NSD1, PDGFRB, PIK3R1, PIM1, PLK2, RAD50, RASA1, RICTOR, SDHA, TERT, VEGFA
Column: CJP2-2-09-s002.xlsx-Genes-Unnamed_13
Caption: Supplementary material 2  Click here for additional data file

Genes (23): E2F3, EPHA7, FYN, H1-2, H2BC5, H3C1, H3C10, H3C11, H3C12, H3C2, H3C3, H3C4, H3C6, H3C7, H3C8, HLA-A, IFNGR1, IRF4, LATS1, PNRC1, PRDM1, ROS1, TNFAIP3
Column: CJP2-2-09-s002.xlsx-Genes-Unnamed_14
Caption: Supplementary material 2  Click here for additional data file

Genes (23): ARID1B, BRAF, CARD11, CDK6, EGFR, ESR1, ETV1, EZH2, FGFR1, HGF, IKZF1, INHBA, KMT2C, MET, NKX3-1, PIK3CG, PMS2, PRKN, RAC1, RHEB, SMO, SOX17, XRCC2
Column: CJP2-2-09-s002.xlsx-Genes-Unnamed_15
Caption: Supplementary material 2  Click here for additional data file

Genes (21): ABL1, CD274, CDKN2B, ELOC, FANCC, GNAQ, JAK2, KLF4, MYC, NBN, NOTCH1, NTRK2, PAX5, PPP6C, PTCH1, PTPRD, RAD21, RECQL4, SYK, TGFBR1, TSC1
Column: CJP2-2-09-s002.xlsx-Genes-Unnamed_16
Caption: Supplementary material 2  Click here for additional data file

Genes (19): AMER1, AR, ARAF, ATRX, BCOR, BTK, CRLF2, EGFL7, EIF1AX, GATA1, KDM5C, KDM6A, MED12, RBM10, SH2D1A, STAG2, TRAF2, XIAP, ZRSR2
Column: CJP2-2-09-s002.xlsx-Genes-Unnamed_17
Caption: Supplementary material 2  Click here for additional data file

Genes (54): AMER1, ARID5B, ATR, ATRX, AXIN2, BCOR, BLM, BMPR1A, BRCA1, BRD4, CARD11, CHEK2, DAXX, DNMT3A, DOT1L, EP300, EPHA7, EPHB1, FLT3, GLI1, GSK3B, H3-4, HLA-A, INPP4A, INSR, IRS2, KDR, KMT2A, KMT2C, LATS2, MAP3K13, MDC1, MGA, MLH1, NF1, NOTCH3, NTRK3, PGR, PIK3CA, PIK3CG, POLE, PTEN, RB1, RUNX1, SDHB, SMARCA4, SOCS1, SUFU, SUZ12, TBX3, TERT, TET1, TP53, ZFHX3
Column: CJP2-2-09-s001.xlsx-Sheet1-Gene
Caption: Supplementary material 1  Click here for additional data file

Paper: PMC4858130
